Paper: PMC7758322
Source: Rummagene, which extracts columns of genes from supplementary tables. Genes are given as human symbols even where the study used another organism, and not in the table's order.

Column: fvets-07-602403.nxml--Gene_ID
Caption: literature. Commercially available, validated equine-specific TaqMan® primer-probe sets (Thermo Fisher Scientific, Waltham, MA, USA) (**Table 2**)  Overview of TaqMan primer-probe sets used in RT-qPCR reactionsABI3BPAQP1AREGBARD1BAXBCL2BMP3BRCA1CASP3CASP8CAVIN1CCND1CDKN1ACLUCOMPCSF2CTGFCTNNB1EPGNFGF1FGF5FGF18GDF6GLB1GLI3HDGFHGFIGF1IGFBP5LOC100146270METMYCPCNAPDGFDPHBPTCH2S100A1SNAI2SOSTTERTTGFATGFB1TGFB2TGFB3TIMP2TP53VEGFAB2MGUSBRPLP0
Genes (49): CAVIN1, S100A1, B2M, CASP8, CSF2, TGFB1, IGFBP5, PTCH2, CTNNB1, GLI3, BAX, SOST, SNAI2, TGFB2, TIMP2, ABI3BP, IGF1, MET, FGF18, GLB1, AREG, HDGF, PDGFD, PCNA, BARD1, CLU, RPLP0, HGF, TGFB3, PHB1, AQP1, TERT, GUSB, BMP3, CASP3, FGF5, GDF6, BCL2, EPGN, TGFA, CCND1, BRCA1, COMP, CCN2, MYC, TP53, FGF1, VEGFA, CDKN1A
